Paper: PMC12715200
Gene lists read by software from the paper's tables and supplementary files (Rummagene). Names were converted to human gene symbols, whatever the organism studied; row order is not kept.

Column: 41467_2025_65994_MOESM13_ESM.xlsx-Supplementary_Data_1-Gene_names
Genes (217): AAK1 ABCE1 ACSL3 ALYREF ANKRD13A ANKRD17 ANO10 ARFGAP3 ARHGAP11A ARHGAP29 ARHGDIA ARL6IP5 ATG3 ATL2 ATL3 ATP13A1 ATP2A2 AVEN BAG3 BCAP31 BID BIRC6 BROX BUB1B CACYBP CAPN7 CAPZA1 CBL CC2D1A CC2D1B CCDC47 CCDC50 CD2AP CDKAL1 CEP55 CHMP1A CHMP2B CHMP3 CHMP4B CHMP7 CNBP COPB1 COPB2 CYB5R3 CYP20A1 DDX3X DDX6 DLC1 DNAJB12 DNAJB2 DNAJC1 DNMBP DOCK7 DYNC1H1 EDC4 EIF4G3 EIF5 EPG5 ERCC6L ESYT1 ETS1 FAF2 FAM111A FAM114A1 FASN FBLIM1 FGD4 FHOD1 FKBP1A FKBP4 FNDC3A GART GBF1 GEMIN5 GOSR2 GPX8 GSPT1 GTPBP1 HACD3 HECTD1 HMGB1 HMGB2 HMOX2 HPRT1 INF2 IRS2 IST1 ITPK1 KPNB1 LASP1 LCLAT1 LCMT1 LEMD2 LIMD1 LLPH LMAN2 LMF2 LPCAT1 LRRC59 LSG1 LZTS2 MAP7D3 MEAK7 MICAL2 MIF MPP1 NAP1L1 NAV1 NCDN NDC1 NEK7 NHLRC2 NIBAN1 NSDHL NUP214 OPTN PABPC4 PAIP1 PDCD6IP PDLIM5 PEAK1 PFN2 PGLS PGRMC1 PGRMC2 PKN1 PLPBP PNPLA6 PRMT3 PRRC2A PRRC2B PSD3 PSMC1 PTPN1 PTPN23 PTRH2 PXN R3HDM1 RAB18 RAB1B RAB5B RAB7A RABL3 RANGAP1 RARS1 RBM3 RHEB RTN3 RTN4 S100A6 SACM1L SAR1A SAR1B SCFD1 SEC22B SEC61A1 SGPL1 SH3GL1 SH3GLB1 SH3GLB2 SH3RF1 SIPA1L3 SMURF2 SNAP29 SPART SPAST SPDL1 SRPRA STAMBP STARD13 STIP1 SURF4 SYAP1 SYNE1 TAX1BP3 TBC1D2 TBC1D4 TBL2 TES TIA1 TIPRL TK1 TMEM109 TMEM214 TMEM43 TMX3 TOM1L2 TOP2B TRIM32 TTK TUBB6 TXNIP UBA6 UBAP2 UBASH3B UBFD1 UBR4 UFL1 USP15 USP8 USP9X UTRN VAPA VAPB VBP1 VPS4A VPS4B VRK1 VTA1 WASF2 WDR44 WFS1 WIPI2 XRN1 YTHDF1 ZFYVE16 ZNF598

Column: 41467_2025_65994_MOESM16_ESM.xlsx-Fig_2f-Unnamed_1
Genes (6): ATL2 ATL3 CHMP7 SGPL1 VPS4B VRK1
